Paper: PMC4996855
Source: Rummagene, which extracts columns of genes from supplementary tables. Genes are given as human symbols even where the study used another organism, and not in the table's order.

Column: main.nxml--Name_of_pathway_gene
Caption: absent miRNAs were involved in only one pathway and in regulation of 10 genes (**Table 4**)  Overrepresented pathways and genes generated for the 24 commonly-absent miRNAs using miEAA ORA with FDR adjustmentChromosomal location (Chromosome 14)A2MCHST3FUNDC2MOB3BSLC19A2SMAD7TMEM8ATRAM2TRIB1
Genes (9): TRAM2, A2M, SMAD7, MOB3B, PGAP6, SLC19A2, FUNDC2, TRIB1, CHST3
